Paper: PMC8091739
Gene lists read by software from the paper's tables and supplementary files (Rummagene). Names were converted to human gene symbols, whatever the organism studied; row order is not kept.

Column: 13195_2021_826_MOESM3_ESM.xlsx-potential_repositionable_drug-Unnamed_1
Caption: Additional file 3 A list of all candidate repositionable compounds for Alzheimer’s disease
Genes (52): ABL1, ACTA1, AKT1, BTK, CALM1, CASK, CD19, CD22, CD247, CD44, CSF3R, CXCR4, DLG4, EGFR, EPOR, ERBB2, ESR1, ESRRA, ESRRG, FGFR1, GHR, GRB2, GRIN2D, HNF4A, IL2RB, IL4R, INSR, IQGAP1, ITGB2, ITGB3, ITGB7, KDR, KIT, MET, MMP9, MUC1, NR1H2, PDGFRA, PIK3CA, PIK3R1, PRKCA, PRKCB, PTK2B, PTPN1, PTPRE, RAC1, RARA, SRC, TEK, TGFB1, TNFRSF1A, VDR

Column: 13195_2021_Article_826.nxml--Gene
Caption: disease, we used the mean value of the class probability of “positive” from the **1**  Top 20 genes with the highest mean probability value for the “positive (drug target)” classDLG4PLCG1EGFRSYKPTK2BRAC1CAV1DLG1PIK3R1PRKCAKITJAK1PTPN6CRKLSHC1NCK1ZAP70PTPN11DLG3PTK2DLG2IL2RBJAK2GRB2
Genes (24): CAV1, CRKL, DLG1, DLG2, DLG3, DLG4, EGFR, GRB2, IL2RB, JAK1, JAK2, KIT, NCK1, PIK3R1, PLCG1, PRKCA, PTK2, PTK2B, PTPN11, PTPN6, RAC1, SHC1, SYK, ZAP70

Column: 13195_2021_826_MOESM2_ESM.xlsx-Prediction_results_for_putative-Supplementaty_Table_1_list_of_potential_therapeutic_targets_for_Alzheimer_s_disease
Caption: Additional file 2 A list of potential therapeutic targets for Alzheimer’s disease
Genes (187): ABI1, ABL1, ACTA1, ACVR1, AKT1, AKT2, ARHGAP1, AXL, BCAR1, BMPR1B, BTK, CALM1, CASK, CASP3, CASP8, CAV1, CAV2, CBL, CD19, CD22, CD247, CD28, CD36, CD40, CD44, CD79A, CD93, CDC42, CDH1, CFLAR, CREBBP, CRK, CRKL, CSF1R, CSF2RA, CSF2RB, CSF3R, CXCR4, DLG1, DLG2, DLG3, DLG4, DOK1, DOK4, EGFR, EPHA2, EPHB2, EPOR, ERBB2, ERBB3, ESR1, ESR2, ESRRA, ESRRG, EZR, FADD, FAS, FGFR1, FGR, FLT1, FRS2, FYB1, FYN, GAB3, GHR, GNA13, GNAI1, GNAO1, GRAP2, GRB10, GRB2, GRIN2D, GRK2, HNF4A, HRAS, IGF1R, IL2RB, IL4R, IL7R, INPP5D, INPPL1, INSR, IQGAP1, IRAK1, IRS1, IRS2, ITGA5, ITGB1, ITGB2, ITGB3, ITGB4, ITGB5, ITGB7, JAK1, JAK2, JAK3, KAT2B, KDR, KIT, LAT, LCK, LCP2, LYN, MAP4K1, MAPK6, MET, MMP9, MST1R, MUC1, NCK1, NCOA1, NCOA3, NPHS1, NR1H2, NTRK1, NTRK2, NTRK3, PAG1, PDGFRA, PDGFRB, PIK3CA, PIK3R1, PLCG1, PLCG2, PRKACA, PRKCA, PRKCB, PRKCD, PRKCE, PRKCG, PRKCQ, PRKCZ, PRMT2, PTK2, PTK2B, PTPN1, PTPN11, PTPN6, PTPRA, PTPRE, PTPRJ, PXN, RAC1, RARA, RASA1, RET, RHOA, SH2B2, SH3BP2, SHB, SHC1, SMAD1, SMAD2, SMAD3, SMAD4, SNCA, SNTA1, SNTB1, SNTB2, SOCS1, SOS1, SRC, SUMO4, SYK, TEC, TEK, TGFB1, TGFBR1, TJP1, TNFRSF1A, TRAF1, TRAF2, TRAF3, TRAF5, TRAF6, TRAT1, TUB, TXK, TYK2, TYRO3, VAV1, VAV3, VDR, WASF2, YWHAB, YWHAZ, ZAP70
